Paper: PMC6441926
Source: Rummagene, which extracts columns of genes from supplementary tables. Genes are given as human symbols even where the study used another organism, and not in the table's order.

Column: MOL2-13-946.nxml--Protein_name
Caption: modification. Both Ibr‐7 and ibrutinib showed high selectivity in EGFR, the IC50 value was 6**1**  Changes of phosphorylated proteins determined by SILAC assay after treatment with Ibr‐7 in A549 cells. Labeled A549 cells were treated with 8 μm of Ibr‐7 for 8 h before mass spectrometry analysis. Decrease fold refers to changes in phosphorylated protein of treated cells versus untreated cellsEGFRmTORRPS6KA1RPS6EIF2S2LARP1
Genes (5): EGFR, LARP1, RPS6KA1, EIF2S2, RPS6
